Source: Rummagene, which extracts columns of genes from supplementary tables. Genes are given as human symbols even where the study used another organism, and not in the table's order.

Genes (556): ACKR3, ADM, ADORA2A, ADORA2B, AHR, AIM2, AK4, AKAP12, ALDOA, ALDOB, ALDOC, AMPD3, ANGPTL4, ANKZF1, ANXA1, ANXA2, ATF3, ATP7A, B2M, B3GALT6, B4GALNT2, BCAN, BCL2, BGN, BHLHE40, BLNK, BMP1, BMP10, BMP15, BMP2, BMP2K, BMP3, BMP4, BMP5, BMP6, BMP7, BMP8A, BMP8B, BMPER, BMPR1A, BMPR1B, BMPR2, BNIP3L, BRS3, BST2, BTG1, BTLA, BTNL2, CA12, CASP6, CAV1, CAVIN1, CAVIN3, CCL1, CCL11, CCL13, CCL14, CCL15, CCL16, CCL17, CCL18, CCL2, CCL20, CCL21, CCL22, CCL23, CCL24, CCL25, CCL26, CCL27, CCL28, CCL3, CCL3L1, CCL3L3, CCL4, CCL4L1, CCL5, CCL7, CCL8, CCN1, CCN2, CCN5, CCND1, CCNG2, CCR1, CCR10, CCR2, CCR3, CCR4, CCR5, CCR6, CCR7, CCR8, CCR9, CCRL2, CD14, CD160, CD19, CD2, CD200, CD200R1, CD226, CD244, CD27, CD274, CD276, CD28, CD40, CD40LG, CD44, CD48, CD58, CD70, CD80, CD86, CD8B, CDKN1A, CDKN1B, CDKN1C, CHST2, CHST3, CITED2, COL5A1, CP, CSF1, CSF1R, CSF2, CSF2RA, CSF2RB, CSF3, CSF3R, CSRP2, CTLA4, CX3CL1, CX3CR1, CXCL1, CXCL10, CXCL11, CXCL12, CXCL13, CXCL14, CXCL16, CXCL17, CXCL2, CXCL3, CXCL5, CXCL6, CXCL8, CXCL9, CXCR1, CXCR2, CXCR3, CXCR4, CXCR5, CXCR6, DCN, DDIT3, DDIT4, DDX4, DPYSL4, DTNA, DUSP1, EDN2, EFNA1, EFNA3, EGFR, ENO1, ENO2, ENO3, EPO, EPOR, ERO1A, ERRFI1, ETS1, EXT1, F3, FAM162A, FBP1, FOS, FOSL2, FOXO3, GAA, GALK1, GAPDH, GAPDHS, GBE1, GCK, GCNT2, GLRX, GNLY, GPC1, GPC3, GPC4, GPI, GPR146, GRHPR, GYS1, GZMA, GZMB, HACL2, HAS1, HAVCR2, HDLBP, HEXA, HFE, HHLA2, HK1, HK2, HLA-A, HLA-B, HLA-C, HLA-DMA, HLA-DMB, HLA-DOA, HLA-DOB, HLA-DPA1, HLA-DPB1, HLA-DQA1, HLA-DQA2, HLA-DQB1, HLA-DQB2, HLA-DRA, HLA-DRB1, HLA-DRB5, HLA-E, HLA-F, HLA-G, HMOX1, HOXB9, HS3ST1, HSPA5, ICAM1, ICOS, ICOSLG, IDO1, IDO2, IDS, IER3, IFIT1, IFIT2, IFIT3, IFITM3, IFNA1, IFNA10, IFNA13, IFNA14, IFNA16, IFNA17, IFNA2, IFNA21, IFNA4, IFNA5, IFNA7, IFNA8, IFNAR1, IFNAR2, IFNB1, IFNE, IFNG, IFNGR1, IFNGR2, IFNK, IFNL1, IFNL2, IFNL3, IFNLR1, IFNW1, IGFBP1, IGFBP3, IL10, IL10RA, IL10RB, IL11, IL11RA, IL12A, IL12B, IL12RB1, IL12RB2, IL13, IL13RA1, IL13RA2, IL15, IL15RA, IL16, IL17B, IL17C, IL17D, IL17F, IL17RA, IL17RB, IL17RC, IL17RD, IL17RE, IL17REL, IL18, IL18BP, IL18R1, IL18RAP, IL19, IL1A, IL1B, IL1R1, IL1R2, IL1RAP, IL1RAPL1, IL1RAPL2, IL1RN, IL2, IL20, IL20RA, IL20RB, IL21, IL21R, IL22, IL22RA1, IL22RA2, IL23A, IL23R, IL24, IL25, IL26, IL27, IL27RA, IL2RA, IL2RB, IL2RG, IL3, IL31RA, IL32, IL33, IL33R, IL34, IL36A, IL36B, IL36G, IL36R, IL36RN, IL37, IL38, IL3RA, IL4, IL4I1, IL4R, IL5, IL5RA, IL6, IL6R, IL6ST, IL7, IL7R, IL9R, ILDR1, ILDR2, ILF2, ILF3, ILK, ILKAP, INHA, IRF1, IRF7, IRS2, ISG15, ISG20, ITGA2, JMJD6, JUN, KDELR3, KDM3A, KIF5A, KIR3DL1, KLF6, KLF7, KLHL24, LAG3, LAIR1, LALBA, LARGE1, LDHA, LDHC, LGALS9, LGMN, LOX, LXN, MAFF, MAP3K1, MIF, MMP7, MT1E, MT2A, MX1, MX2, MXI1, MYH9, NAGK, NCAN, NDRG1, NDST1, NDST2, NECTIN3, NEDD4L, NFIL3, NOCT, NOX1, NR3C1, NRP1, OAS1, OAS2, OAS3, P4HA1, P4HA2, PAM, PCK1, PDCD1, PDCD1LG2, PDGFB, PDK1, PDK3, PFKFB3, PFKL, PFKP, PGAM2, PGF, PGK1, PGM1, PGM2, PHKG1, PIM1, PKLR, PKP1, PLA2G2A, PLA2G2D, PLAC8, PLAT, PLAUR, PLIN2, PNRC1, PPARG, PPARGC1A, PPFIA4, PPP1R15A, PPP1R3C, PRDX5, PRF1, PRKCA, PTGES, PTGS2, PYGM, RBPJ, REL, RETNLB, RORA, RRAGD, RSAD2, S100A4, SAP30, SCARB1, SDC2, SDC3, SDC4, SELENBP1, SELP, SERPINE1, SIAH2, SLAMF1, SLC25A1, SLC2A1, SLC2A3, SLC2A5, SLC37A4, SLC6A6, SRPX, STAT1, STBD1, STC1, STC2, SULT2B1, TAP1, TBX21, TES, TGFA, TGFB1, TGFB1I1, TGFB2, TGFB3, TGFBI, TGFBR1, TGFBR2, TGFBR3, TGFBRAP1, TGM2, TIGIT, TIPARP, TIPE1, TIPE2, TIPE3, TIRAP, TKTL1, TLR2, TMEM45A, TMIGD2, TNF, TNFAIP1, TNFAIP3, TNFAIP6, TNFAIP8, TNFRSF10A, TNFRSF10B, TNFRSF10C, TNFRSF10D, TNFRSF11A, TNFRSF11B, TNFRSF12A, TNFRSF13B, TNFRSF13C, TNFRSF14, TNFRSF17, TNFRSF18, TNFRSF19, TNFRSF1A, TNFRSF1B, TNFRSF21, TNFRSF25, TNFRSF4, TNFRSF6B, TNFRSF8, TNFRSF9, TNFSF10, TNFSF11, TNFSF12, TNFSF12-TNFSF13, TNFSF13, TNFSF13B, TNFSF14, TNFSF15, TNFSF18, TNFSF4, TNFSF8, TNFSF9, TPBG, TPD52, TPI1, TPO, TPST2, UGP2, VEGFA, VHL, VIM, VLDLR, VSIR, VTCN1, WSB1, XCL1, XCL2, XPNPEP1, ZFP36, ZNF292
Column: Table2.XLSX-Sheet2-Unnamed_1
Caption: Click here for additional data file

Genes (5): GDF2, MDH1, PYGB, SERPIND1, TSLP
Column: Table4.XLSX-Sheet2-Table-S3_The_Coefficient_of_the_Risk_Factor
Caption: Click here for additional data file

Genes (1555): A2M, ABCB6, ABCC4, ACKR1, ACKR2, ACKR3, ACKR4, ACO1, ACTA1, ACTG1, ACVR1B, ACVR1C, ACVR2A, ACVR2B, ACVRL1, ADA2, ADAR, ADCYAP1R1, ADIPOQ, ADIPOR1, ADIPOR2, ADM, ADM2, ADORA2B, ADRB1, ADRB2, ADRM1, AEN, AGER, AGL, AGRN, AGRP, AGT, AGTR1, AGTR2, AHNAK, AIMP1, AK3, AK4, AKR1A1, AKT1, AKT2, AKT3, ALB, ALDH7A1, ALDH9A1, ALDOA, ALDOB, ALG1, AMBN, AMELX, AMH, AMHR2, ANG, ANGPT1, ANGPT4, ANGPTL1, ANGPTL2, ANGPTL3, ANGPTL4, ANGPTL5, ANGPTL6, ANGPTL7, ANKZF1, ANOS1, ANXA6, AP3B1, APLN, APLNR, APOBEC3A, APOBEC3C, APOBEC3F, APOBEC3G, APOBEC3H, APOD, APOH, APOM, AQP9, AR, ARAF, AREG, ARG2, ARPP19, ARRB1, ARTN, AURKA, AVP, AVPR1A, AVPR1B, AVPR2, AZGP1, AZU1, B2M, B3GALT6, B3GAT1, B3GAT3, B3GNT3, B4GALT1, B4GALT2, B4GALT4, B4GALT7, BACH2, BCL10, BCL3, BDNF, BECN1, BID, BIK, BIRC5, BLNK, BMP1, BMP10, BMP15, BMP2, BMP3, BMP4, BMP5, BMP6, BMP7, BMP8A, BMP8B, BMPR1A, BMPR1B, BMPR2, BPHL, BPI, BPIFA1, BPIFA2, BPIFA3, BPIFB1, BPIFB2, BPIFB3, BPIFB4, BPIFB6, BPIFC, BPNT1, BRAF, BRD8, BST2, BTC, BTK, C3, C3AR1, C5, C5AR1, C5AR2, C8G, CACNA1H, CACYBP, CALCA, CALCB, CALCR, CALCRL, CALR, CAMP, CANX, CAPN5, CARD11, CASP3, CASP6, CAT, CBL, CBLB, CBLC, CCK, CCL1, CCL11, CCL13, CCL14, CCL15, CCL16, CCL17, CCL18, CCL19, CCL2, CCL20, CCL21, CCL22, CCL23, CCL24, CCL25, CCL26, CCL27, CCL28, CCL3, CCL3L1, CCL3L3, CCL4, CCL4L1, CCL4L2, CCL5, CCL7, CCL8, CCN1, CCN2, CCN3, CCR1, CCR10, CCR3, CCR4, CCR5, CCR6, CCR7, CCR8, CCR9, CCRL2, CD14, CD19, CD1A, CD1B, CD1C, CD1D, CD1E, CD209, CD22, CD244, CD247, CD28, CD320, CD3D, CD3E, CD3G, CD4, CD40, CD40LG, CD44, CD48, CD70, CD72, CD74, CD79A, CD79B, CD81, CD86, CD8A, CD8B, CDC42, CDH1, CDK1, CDK4, CDNF, CELA1, CENPA, CER1, CETP, CGA, CGB1, CGB2, CGB3, CGB5, CGB7, CGB8, CHGA, CHGB, CHIT1, CHP1, CHP2, CHPF, CHPF2, CHST1, CHST12, CHST2, CHST4, CHST6, CHUK, CIITA, CITED2, CKLF, CLCF1, CLDN3, CLDN4, CLDN9, CLEC11A, CLEC4M, CLN6, CMA1, CMKLR1, CMTM1, CMTM2, CMTM3, CMTM4, CMTM5, CMTM6, CMTM7, CMTM8, CNTF, CNTFR, COG2, COL5A1, COLEC10, COLEC12, COPB2, CORT, CR2, CRABP1, CRABP2, CREB1, CRH, CRHR1, CRHR2, CRIM1, CRIPTO, CRIPTO3, CRLF1, CRLF2, CRLF3, CRP, CSF1, CSF1R, CSF2, CSF2RA, CSF2RB, CSF3, CSF3R, CSH1, CSH2, CSHL1, CSK, CSPG5, CSRP1, CST4, CTF1, CTH, CTLA4, CTSB, CTSE, CTSG, CTSL, CTSS, CX3CL1, CX3CR1, CXCL1, CXCL10, CXCL11, CXCL12, CXCL13, CXCL14, CXCL16, CXCL17, CXCL2, CXCL3, CXCL5, CXCL6, CXCL8, CXCL9, CXCR1, CXCR2, CXCR3, CXCR4, CXCR5, CXCR6, CYB5A, CYBB, CYLD, CYSLTR1, CYSLTR2, DAXX, DCD, DCK, DCN, DDIT4, DDX17, DEFA1, DEFA1B, DEFA3, DEFA4, DEFA5, DEFA6, DEFB1, DEFB103A, DEFB103B, DEFB104A, DEFB104B, DEFB105A, DEFB105B, DEFB106A, DEFB106B, DEFB107A, DEFB107B, DEFB108B, DEFB110, DEFB112, DEFB113, DEFB114, DEFB115, DEFB116, DEFB118, DEFB119, DEFB121, DEFB123, DEFB124, DEFB125, DEFB126, DEFB127, DEFB128, DEFB129, DEFB130A, DEFB130B, DEFB131A, DEFB131B, DEFB132, DEFB134, DEFB135, DEFB136, DEFB4A, DEFB4B, DEPDC1, DES, DHX58, DKK1, DLD, DLL4, DMBT1, DPYSL4, DSC2, DUOX1, DUOX2, EBI3, ECD, ECPAS, EDN1, EDN2, EDN3, EDNRA, EDNRB, EED, EFNA3, EGF, EGFR, EGLN3, EIF2AK2, ELANE, ELAVL1, ELF3, ELN, ENDOU, ENG, ENO1, ENO2, EPGN, EPO, EPOR, EPPIN, ERAP1, ERAP2, EREG, ERO1A, ESM1, ESR1, ESR2, ESRRA, ESRRB, ESRRG, EXT1, EXT2, F2R, F2RL1, FABP12, FABP2, FABP3, FABP4, FABP5, FABP6, FABP7, FABP9, FAM162A, FAM3B, FAM3C, FAM3D, FAS, FASLG, FBP2, FCER1G, FCGR2B, FCGR3A, FCGR3B, FCGRT, FCN2, FGA, FGF1, FGF10, FGF11, FGF12, FGF13, FGF14, FGF16, FGF17, FGF18, FGF19, FGF2, FGF20, FGF21, FGF22, FGF23, FGF3, FGF4, FGF5, FGF6, FGF7, FGF8, FGF9, FGFR1, FGFR2, FGFR3, FGFR4, FGFRL1, FGR, FIGNL2, FKBP4, FLT1, FLT3, FLT3LG, FLT4, FOS, FPR1, FPR2, FSHB, FSHR, FURIN, FUT8, FYN, G6PD, GAL, GAL3ST1, GALE, GALK1, GALK2, GALP, GALR2, GALR3, GAPDHS, GAST, GBP2, GCG, GCGR, GCLC, GDF1, GDF10, GDF11, GDF15, GDF2, GDF3, GDF5, GDF6, GDF7, GDF9, GDNF, GFAP, GFPT1, GFUS, GH1, GH2, GHR, GHRH, GHRHR, GHRL, GHSR, GIP, GIPR, GKN1, GLCE, GLP1R, GLP2R, GLRX, GMFB, GMFG, GMPPA, GMPPB, GNAI1, GNE, GNLY, GNPDA1, GNRH1, GNRH2, GNRHR, GOT1, GOT2, GPC1, GPC3, GPC4, GPER1, GPHA2, GPHB5, GPI, GPR17, GPR32, GPR33, GPR87, GRAP2, GRB2, GREM1, GREM2, GRK2, GRN, GRP, GSK3B, GUCA2A, GUSB, GYS1, GYS2, GZMB, HAMP, HAX1, HBEGF, HCK, HCST, HDAC1, HDGF, HDGFL3, HDLBP, HFE, HGF, HJV, HK2, HLA-A, HLA-B, HLA-C, HLA-DMA, HLA-DMB, HLA-DOA, HLA-DOB, HLA-DPA1, HLA-DPB1, HLA-DQA1, HLA-DQA2, HLA-DQB1, HLA-DRA, HLA-DRB1, HLA-DRB3, HLA-DRB4, HLA-DRB5, HLA-E, HLA-F, HLA-G, HMGB1, HMMR, HMOX1, HNF4A, HNF4G, HOMER1, HRAS, HRG, HS2ST1, HS6ST2, HSP90AA1, HSP90AB1, HSPA1A, HSPA1B, HSPA1L, HSPA2, HSPA4, HSPA5, HSPA6, HSPA8, HTN1, HTN3, HTR1A, HTR3A, HTR3B, HTR3C, HTR3D, HTR3E, IAPP, ICAM1, ICAM2, ICOS, IDH1, IDO1, IDUA, IER3, IFI30, IFIH1, IFITM1, IFNA1, IFNA10, IFNA13, IFNA14, IFNA16, IFNA17, IFNA2, IFNA21, IFNA4, IFNA5, IFNA6, IFNA7, IFNA8, IFNAR1, IFNAR2, IFNB1, IFNE, IFNG, IFNGR1, IFNGR2, IFNK, IFNL1, IFNL2, IFNL3, IFNLR1, IFNW1, IGF1, IGF1R, IGF2, IGF2R, IGFBP3, IGH, IGK, IGL, IKBKB, IKBKE, IKBKG, IL10, IL10RA, IL10RB, IL11, IL11RA, IL12A, IL12B, IL12RB1, IL12RB2, IL13, IL13RA1, IL13RA2, IL15, IL15RA, IL16, IL17A, IL17B, IL17C, IL17D, IL17F, IL17RA, IL17RB, IL17RC, IL17RD, IL17RE, IL18, IL18R1, IL18RAP, IL19, IL1A, IL1B, IL1R1, IL1R2, IL1RAP, IL1RN, IL2, IL20, IL20RA, IL20RB, IL21, IL21R, IL22, IL22RA1, IL22RA2, IL23A, IL23R, IL24, IL25, IL26, IL27, IL27RA, IL2RA, IL2RB, IL2RG, IL3, IL31, IL31RA, IL32, IL33, IL33R, IL34, IL36A, IL36B, IL36G, IL36R, IL36RN, IL37, IL38, IL3RA, IL4, IL4R, IL5, IL5RA, IL6, IL6R, IL6ST, IL7, IL7R, IL9, IL9R, ILK, INHA, INHBA, INHBB, INHBC, INHBE, INPP5D, INS, INS-IGF2, INSL3, INSL4, INSL5, INSL6, INSR, IREB2, IRF1, IRF3, IRF5, IRF7, IRF9, IRS2, ISG15, ISG20, ISG20L2, ITGAL, ITGAV, ITGB2, ITK, JAG1, JAG2, JAK1, JAK2, JUN, JUND, KCNH2, KDELR3, KDR, KIF20A, KIF2A, KIR2DL1, KIR2DL2, KIR2DL3, KIR2DL4, KIR2DL5A, KIR2DS1, KIR2DS3, KIR2DS4, KIR2DS5, KIR3DL1, KIR3DL2, KIR3DL3, KITLG, KL, KLKB1, KLRC1, KLRC2, KLRC3, KLRC4, KLRD1, KLRK1, KNG1, KRAS, LACRT, LALBA, LANCL1, LAT, LBP, LCK, LCN1, LCN10, LCN12, LCN15, LCN2, LCN6, LCN8, LCN9, LCNL1, LCP2, LCT, LDHA, LDHC, LEAP2, LECT2, LEFTY1, LEFTY2, LEP, LEPR, LGMN, LGR4, LGR5, LGR6, LHB, LHCGR, LHPP, LHX9, LIF, LIFR, LILRB3, LIMS1, LMBR1, LMBR1L, LOC102723407, LOC102724971, LPA, LRP1, LRSAM1, LTA, LTB, LTB4R, LTB4R2, LTBP1, LTBP2, LTBP3, LTBP4, LTBR, LTF, LYN, LYZ, MALT1, MANF, MAP2K1, MAP2K2, MAP3K14, MAP3K8, MAPK1, MAPK14, MAPK3, MAPK8, MAPT, MARCO, MASP1, MASP2, MAVS, MBL2, MC1R, MC2R, MC3R, MC4R, MCHR1, MCHR2, MDH1, MDH2, MDK, ME1, ME2, MED24, MERTK, MET, MIA, MICA, MICB, MIF, MIOX, MLN, MLNR, MMP12, MMP9, MPI, MPL, MPO, MR1, MSR1, MSTN, MTNR1A, MTNR1B, MUC4, MUC5AC, MX1, MX2, MXI1, MYDGF, NAMPT, NANP, NASP, NCK1, NCK2, NCOR2, NCR1, NCR2, NCR3, NDP, NDRG1, NDST3, NDUFV3, NEDD4, NENF, NEO1, NFAT5, NFATC1, NFATC2, NFATC3, NFATC4, NFKB1, NFKBIA, NFKBIB, NFKBIE, NFKBIZ, NFYA, NFYB, NFYC, NGF, NGFR, NLRX1, NMB, NMBR, NOD1, NOD2, NODAL, NOL3, NOS1, NOS2, NOX1, NOX3, NOX4, NOX5, NPFF, NPPA, NPPB, NPPC, NPR1, NPR3, NPY, NR0B1, NR0B2, NR1D1, NR1D2, NR1H2, NR1H3, NR1H4, NR1I2, NR1I3, NR2C1, NR2C2, NR2E1, NR2E3, NR2F1, NR2F2, NR2F6, NR3C1, NR3C2, NR4A1, NR4A2, NR4A3, NR5A1, NR5A2, NR6A1, NRAS, NRG1, NRG2, NRG3, NRG4, NRP1, NRP2, NRTN, NSDHL, NT5E, NTF3, NTF4, NTS, NUDT6, OAS1, OASL, OBP2A, OBP2B, OGFR, OGN, OLR1, OPRD1, OPRK1, OPRL1, OPRM1, ORM1, ORM2, OSGIN1, OSM, OSMR, OSTN, OXT, OXTR, P4HA1, P4HA2, PAEP, PAK1, PAK2, PAK3, PAK4, PAK5, PAK6, PAM, PAXIP1, PC, PCSK1, PCSK2, PDCD1, PDF, PDGFA, PDGFB, PDGFC, PDGFD, PDGFRA, PDGFRB, PDGFRL, PDIA2, PDIA3, PDK1, PDK3, PDYN, PENK, PF4, PF4V1, PFKFB1, PFKP, PGAM1, PGAM2, PGC, PGF, PGK1, PGLS, PGLYRP1, PGLYRP2, PGLYRP3, PGLYRP4, PGM2, PGR, PGRMC2, PHKA2, PI15, PI3, PIK3CA, PIK3CB, PIK3CD, PIK3CG, PIK3R1, PIK3R2, PIK3R3, PIK3R5, PKM, PKP2, PLA2G2A, PLAAT4, PLAU, PLAUR, PLCG1, PLCG2, PLOD1, PLOD2, PLSCR1, PLTP, PLXNA1, PLXNA2, PLXNA3, PLXNA4, PLXNB1, PLXNB2, PLXNB3, PLXNC1, PLXND1, PMCH, PML, PMM2, PMP2, PNOC, POLR3K, POMC, PPARA, PPARD, PPARG, PPBP, PPFIA4, PPIA, PPP2CB, PPP3CA, PPP3CB, PPP3CC, PPP3R1, PPP3R2, PPP4C, PPY, PRDX1, PRDX2, PRF1, PRKCA, PRKCB, PRKCG, PRKCQ, PRL, PRLH, PRLHR, PRLR, PROC, PROCR, PROK1, PROK2, PRPS1, PRTN3, PSMB8, PSMC1, PSMC2, PSMC3, PSMC4, PSMC5, PSMC6, PSMD1, PSMD10, PSMD11, PSMD13, PSMD14, PSMD2, PSMD3, PSMD4, PSMD5, PSMD6, PSMD7, PSMD8, PSME1, PSME2, PSME3, PSPN, PTAFR, PTGDR, PTGDR2, PTGDS, PTGER1, PTGER2, PTGER3, PTGER4, PTGFR, PTGS2, PTH, PTH1R, PTH2, PTH2R, PTHLH, PTK2, PTK2B, PTN, PTPN11, PTPN6, PTPRC, PTX3, PYGB, PYGL, PYY, QRFP, QSOX1, R3HDML, RABEP1, RABEP2, RAC1, RAC2, RAC3, RAET1E, RAET1G, RAET1L, RAF1, RARA, RARB, RARG, RARS1, RASGRP1, RASGRP3, RBCK1, RBP1, RBP2, RBP4, RBP5, RBP7, REG1A, REG3G, RELA, RELB, RETN, RETNLB, RFX5, RFXANK, RFXAP, RHOA, RIGI, RLN1, RLN2, RLN3, RNASE2, RNASE3, RNASE7, RNASEL, ROBO1, ROBO2, ROBO3, RORA, RORB, RORC, RPE, RRAGD, RSAD2, RXFP1, RXFP2, RXFP3, RXRA, RXRB, RXRG, S100A1, S100A10, S100A11, S100A12, S100A13, S100A14, S100A16, S100A2, S100A3, S100A5, S100A6, S100A7, S100A7A, S100A8, S100A9, S100B, S100G, S100P, S100Z, S1PR1, S1PR2, SAA1, SAA2, SAP30, SBDS, SCG2, SCGB3A1, SCT, SCTR, SDC1, SDC2, SDC3, SDC4, SDHC, SECTM1, SEM1, SEMA3A, SEMA3B, SEMA3C, SEMA3D, SEMA3E, SEMA3F, SEMA3G, SEMA4A, SEMA4B, SEMA4C, SEMA4D, SEMA4F, SEMA4G, SEMA5A, SEMA5B, SEMA6A, SEMA6B, SEMA6C, SEMA6D, SEMA7A, SEMG1, SEMG2, SEPTIN7, SERPINA3, SERPIND1, SFTPA1, SFTPA2, SFTPD, SH2D1A, SH2D1B, SH3BP2, SHC1, SHC2, SHC3, SHC4, SKIC2, SLC10A2, SLC11A1, SLC16A3, SLC22A17, SLC25A10, SLC25A13, SLC29A3, SLC35A3, SLC37A4, SLC40A1, SLIT1, SLIT2, SLPI, SLURP1, SOCS1, SOCS3, SOD1, SORT1, SOS1, SOS2, SOX9, SP1, SPAG11A, SPAG11B, SPAG4, SPINK5, SPP1, SRC, SRD5A3, SST, SSTR1, SSTR2, SSTR5, STAB2, STAT1, STAT3, STC1, STC2, STING1, STMN1, SYK, SYTL1, TAC1, TACR1, TAFA1, TAFA2, TAFA3, TAFA4, TAFA5, TALDO1, TANK, TAP1, TAP2, TAPBP, TAPBPL, TBK1, TCF7L2, TCHHL1, TEC, TEK, TFF3, TFR2, TFRC, TG, TGFA, TGFB1, TGFB2, TGFB3, TGFBI, TGFBR1, TGFBR2, TGFBR3, THBS1, THPO, THRA, THRB, TIE1, TINAGL1, TK2, TKFC, TKTL1, TLR1, TLR2, TLR3, TLR4, TLR7, TLR8, TMPRSS6, TMSB10, TMSB15A, TMSB15B, TMSB4X, TMSB4Y, TNC, TNF, TNFAIP3, TNFRSF10A, TNFRSF10B, TNFRSF10C, TNFRSF10D, TNFRSF11A, TNFRSF11B, TNFRSF12A, TNFRSF13B, TNFRSF13C, TNFRSF14, TNFRSF17, TNFRSF18, TNFRSF19, TNFRSF1A, TNFRSF1B, TNFRSF21, TNFRSF25, TNFRSF4, TNFRSF6B, TNFRSF8, TNFRSF9, TNFSF10, TNFSF11, TNFSF12, TNFSF13, TNFSF13B, TNFSF14, TNFSF15, TNFSF18, TNFSF4, TNFSF8, TNFSF9, TOR2A, TPBG, TPI1, TPM2, TPST1, TPT1, TRAF3, TRH, TRHR, TRIM22, TRIM27, TRIM5, TRPC4AP, TSHB, TSHR, TSLP, TUBB3, TXK, TXLNA, TXN, TYK2, TYMP, TYROBP, UBR1, UBXN1, UCN, UCN2, UCN3, UGP2, ULBP1, ULBP2, ULBP3, UMODL1, UNC93B1, UTS2, UTS2B, VAV1, VAV2, VAV3, VCAM1, VCAN, VDR, VEGFA, VEGFB, VEGFC, VEGFD, VGF, VIM, VIP, VIPR1, VIPR2, VLDLR, VTN, WFDC2, WFIKKN1, WNT5A, XCL1, XCL2, XCR1, XYLT2, ZAP70, ZC3HAV1, ZC3HAV1L, ZNF292, ZYX
Column: Table1.XLSX-Sheet1-Table-S1_The_Glucolysis_and_Immune_related_genes
Caption: Click here for additional data file

Paper: PMC9561419
